Gene lists read by software from the paper's tables and supplementary files (Rummagene). Names were converted to human gene symbols, whatever the organism studied; row order is not kept.

Genes (23): RAD21 RAD54B TAF2 SQLE MAK16 PABPC1 ST3GAL1 PTPN2 VIRMA INTS2 ABCC3 TBC1D31 INTS8 VPS13B DSCC1 MTBP ARID2 MIEN1 MRPL27 LRRC59 ATAD2 MTSS1 EPN3
Column: pone.0016950.s013.xls-Table_S9-Unnamed_3
Caption: List of 24 genes with gain or amplification correlated with overexpression showing significant frequency differences between IBCs and nIBCs.(XLS)  Click here for additional data file

Genes (78): SCAPER ZNF324 KIAA0513 DYNLRB2 APOBEC3B RSPH3 ZDHHC7 PKD1L2 A1BG ZNF497 SH3BP2 SPAG11B IRF8 FOXL1 PACRGL CHMP2A ANO2 CMC2 ZNF446 SLC66A2 TMEM181 USP10 CDYL2 ADAMTS7 C16orf46 UBE2M GBA3 ZNF584 ISL1 SYTL3 ANK1 BCO1 TULP4 KIF25 KCNIP4 ATMIN GPAT4 CENPN EZR CIBAR2 DEFB104A LRRC49 ADGRA3 ZNF132 DEFB107A ZBTB45 DYNLT1 GCSH TAGAP KCNG2 CRISPLD2 HMG20A ZNF324B TFRC RB1 FOXF1 CLMB ZSCAN22 FOXC2 TRIM28 KCNU1 EMC8 COX4I1 PARP8 EMB GINS2 NKX6-3 THAP10 FRMD1 RPS5 SLC25A29 APOBEC3A GAN SLIT2 KLHL36 GSE1 SLC27A5 ZMAT4
Column: pone.0016950.s011.xls-Table_S7-Unnamed_3
Caption: with the gain, and 1.5% of lost genes exhibited expression correlated with the loss (**Table S8**)  Genes with copy number loss/deletion frequencies significantly different between IBCs and nIBCs.(XLS)  Click here for additional data file

Genes (370): CEP76 PKHD1L1 KCNS2 OSR2 FCRLA FAM20C SCAF11 ANKRD46 NME2 SEH1L KLF10 SQLE NGF KCNU1 UHMK1 ZNF703 ECE2 CHCHD1 ZMIZ1 BPHL RNF182 NME1 TBC1D15 ANKS4B FZD6 INTS8 CEP192 LRRC59 FAM135B HHLA1 ABCC3 ENPP2 RNF139 TBC1D31 ANKRD40 NDE1 ZFPM2 CIBAR1 SLC30A8 RBFOX1 GRID2 UTP23 FAABTP RRN3 PPP3CB MYOZ1 CA10 PRP4K TMEM67 SNTB1 RSPO2 LRRCC1 FBXO32 MAFK WASHC5 DSTYK GPR6 POFUT3 ANGPT1 HS3ST4 SLC41A1 SERPINB6 SLC10A6 ANXA13 MPV17L SPATA46 AMIGO2 EMC2 CEP112 SLC26A7 NDRG1 ZFAT MRPL27 LAPTM4B LRP12 CDH17 FCRL5 CAMK2N2 UAP1 RNMT PTDSS1 ZHX2 MARK1 ATP6V1C1 KIF2B MIEN1 CLPTM1L PTPN14 SUZ12 TRPS1 MAL2 EFR3A TSPYL5 MMP16 MYC ERICH5 ATAD2 NDUFAF6 SLC60A1 USP54 ZNF572 C4orf36 OTUD6B POU6F2 PCED1B STK3 RAB3GAP2 SERPINB9 MICALL2 FAM78B ZFC3H1 MC5R EIF3E SYBU MC2R NACA2 RIPK2 NDST2 NQO2 RGS22 FAM149B1 MARF1 EIF3B XYLT2 AZIN1 SPAG1 TG GFOD1 RIPK1 COLEC10 PTK2 DPYS NTAQ1 AXIN2 TNFRSF11B SLC38A2 TBX2 COL22A1 RPAP3 DEPTOR PSKH2 DSCC1 CCNE2 SLC38A1 KCNK9 MCUR1 CENPF BRIP1 LRATD2 COL1A1 RAD21 OXR1 CD83 SLAMF1 LFNG MBTD1 C8orf76 FER1L6 ABCC1 RRM2B PLA2G10 PSMG3 SLC22A16 PLEKHF2 CNTN2 NUDCD1 DDO SLAMF6 SLC25A32 SLC38A4 CDC40 LPGAT1 ZNF706 PBX1 ADGRA2 CPQ EIF3H BPNT1 NOMO1 EPN3 PABPC1 TUBB2A ESRP1 NHLH1 EBAG9 E2F5 POFUT4 ERBB2 TRIB1 PDXDC1 CDK18 RAB29 WASF1 PPIF ERCC4 MIMS1 CD48 SEC24C KLHL8 VIRMA TAF2 NIPAL2 MYH7 ACSF2 CRLF3 PIP4P2 BMERB1 HAS2 RAB21 LEMD1 GRIN2A VANGL2 UNC5D NOS1AP NFASC MRPL13 DCSTAMP RXRG CCDC190 TSPAN8 MAK16 ENY2 SPIRE1 PARN TMEM65 DCAF13 HSD17B13 ATP6V0D2 GSDMC CA2 THAP2 PTPN13 TOB1 LMX1A RSAD1 RNF19A FBXO43 SIRT5 RANBP9 RALYL FAM117A ZSWIM8 MED13 NCALD CALB1 ZDHHC11 NTAN1 ASAP1 PNMT ODF1 BFAR CA13 BRAT1 ANKRD40CL TRAPPC9 CD84 NUCKS1 EPRS1 POP1 DDR2 BAALC SH2D1B CHST12 RIMS2 LUC7L3 NOL7 SPAG9 TMEM64 TRHR GEM NSMCE2 ADCY8 ALG3 TAC4 CEP20 COX6C YWHAZ ABRA GRHL2 NEK2 LGR5 MTSS1 TMEM74 TP53INP1 PTPN2 HSD17B7 CAMK2G EXT1 CFAP418 MTERF3 GDF6 ARID2 NBN PSMG2 TYW2 UCK2 SDC2 DPY19L4 RUNX1T1 POLR2K INTS2 ZCCHC24 ZP2 MATN2 TATDN1 PLPBP TTI2 CTHRC1 MYCBPAP AFF1 ZNF559 MYH11 CASC3 DECR1 ERLIN2 NECAB1 CRYM KAT7 NDUFB9 CYRIB KLHDC8A MED30 DUSP26 AGAP5 KCNV1 CSMD3 PGAP3 VPS13B APOH COL14A1 LDLRAD4 RIDA SAMD12 RNF122 CA1 WFIKKN2 TBX4 MGST3 UBR5 SACK1A ST3GAL1 PM20D1 KHDRBS3 IARS2 CCN4 TOP1 INTS1 DCAF4L2 KCNQ3 BCAS3 FAM91A1 PDP1 TMCO1 MTBP RAD54B UQCRB CA3 TMEM184A SYNPO2L TRHDE RGS9 DERL1 TPH2 OSGIN2 ALDH9A1 EME1 RBBP5 TMEM92 MTDH ECD
Column: pone.0016950.s010.xls-Table_S6-Unnamed_3
Caption: including 68 genes lost/deleted more frequently in IBCs, and 46 more frequently in nIBCs (**Table S7**)  Genes with copy number gain/amplification frequencies significantly different between IBCs and nIBCs.(XLS)  Click here for additional data file

Paper: PMC3037286
